Paper: PMC11079022 (part 1 of 3)
Source: Rummagene, which extracts columns of genes from supplementary tables. Genes are given as human symbols even where the study used another organism, and not in the table's order.

Column: 42003_2024_6201_MOESM4_ESM.xlsx-Fig3a-NN-HN-ENSEMBL
Genes (1077): AACS, ABCB1, ABCC2, ABHD10, ABHD12, ABHD12B, ABHD4, ABHD5, ABI1, ABLIM3, ABTB2, ACAA2, ACACA, ACSS2, ACTN1, ADAM9, ADAMTS14, ADGRE5, ADGRF3, ADGRG4, ADGRG6, ADK, ADPRHL1, ADRA1B, ADRA1D, ADRB2, AFAP1, AFDN, AFF4, AGK, AGO3, AGPAT4, AHCY, AK5, AKAP10, AKAP12, AKAP13, AKR1B10, ALDH3B2, ALDH8A1, ALG14, ALG5, ALKBH8, ALLC, AMZ1, ANGPTL4, ANK3, ANKRD13C, ANKRD50, ANKRD52, ANLN, ANO10, ANO2, ANXA10, ANXA2, ANXA3, ANXA4, AOX1, AP1AR, AP3B1, AP3D1, AP3S2, AP4E1, APBB2, APEX2, AQP8, AREG, ARFGEF2, ARHGAP10, ARHGAP21, ARHGAP24, ARHGAP26, ARHGAP32, ARHGAP35, ARHGEF10L, ARHGEF12, ARHGEF16, ARID1A, ARID3B, ARK2N, ARL2, ARMH3, ARPC5, ARRDC3, ARSJ, ASCC3, ASH2L, ASPH, ATAD2, ATAD2B, ATE1, ATF3, ATG12, ATG5, ATL1, ATP11A, ATP13A3, ATP2A2, ATP2B4, ATP9A, ATXN10, ATXN2, AVL9, B3GALNT2, B3GNT5, B4GALNT2, B4GALT5, BACH2, BAZ1B, BAZ2A, BAZ2B, BCAP31, BCAR3, BCAS3, BCKDHB, BICD1, BICRA, BICRAL, BIN3, BLTP3A, BMAL2, BNC1, BPIFB4, BSPRY, BTAF1, C12orf56, C17orf67, C1QL2, C1orf116, C1orf202, C1orf52, C22orf42, C7orf78, CA14, CACNA1A, CALB1, CALCOCO2, CAPN13, CAPZA1, CASZ1, CATSPERE, CBL, CBX4, CC2D2A, CCDC47, CCDC73, CCDC80, CCDC83, CCL20, CCM2, CCNP, CCNY, CD274, CD44, CD55, CD9, CDC20, CDC25A, CDC42BPA, CDC42BPB, CDC50A, CDC6, CDC73, CDCA2, CDH1, CDH3, CDKAL1, CDO1, CDS2, CDV3, CDYL, CELF1, CELSR1, CENPF, CEP112, CEP128, CEP152, CEP350, CEP68, CERCAM, CFAP20DC, CFAP298-TCP10L, CFAP53, CHD2, CHP1, CHST11, CIDEC, CIMAP1D, CLASP2, CLDN12, CLNK, CLPX, CLTB, CLTC, CMIP, CNBP, CNOT7, CNTF, COBL, COG6, COL13A1, COL17A1, COL28A1, CORO1C, CPA6, CPM, CRACD, CREB3L3, CRISPLD2, CRK, CRKL, CRY2, CRYBA1, CRYBG1, CTBP2, CTDSPL2, CTRC, CTRL, CTSL, CUL4A, CUTC, CUX1, CWC22, CWH43, CYB5B, CYFIP1, CYFIP2, CYSTM1, DAD1, DAGLB, DARS1, DBN1, DCAKD, DCBLD2, DCLK3, DCP2, DCTD, DCTN6, DDR2, DDX42, DDX47, DENND5A, DEPDC5, DERA, DERL1, DGLUCY, DHRS1, DIP2B, DIP2C, DIRAS3, DLG3, DLG5, DMXL2, DNAH8, DNAJC10, DNAJC5, DNM1L, DOCK5, DOCK9, DPY19L2, DPY30, DST, DUSP7, DVL1, DYM, DYNC1H1, DYNC1I2, DYNLT1, EARS2, ECPAS, ECRG4, EFR3B, EHMT1, EID3, EIF1, EIF3E, EIF3K, EIF3M, EIF4G1, EIF5, ELL2, ELOVL6, ELP6, EMB, EMC3, ENAM, EP300, EPAS1, EPB41L2, EPN1, ERC1, ERGIC1, ESR1, EVC, EXOC1, EXOSC2, EXT1, F11R, FABP5, FAF1, FAM174C, FAM180A, FAM193A, FAM3C, FAM53A, FANCE, FAR2, FASLG, FAT1, FBN1, FBXL19, FBXL2, FBXL5, FBXO9, FBXW11, FCHO2, FCRLB, FEN1, FGD2, FGD3, FGD6, FGF1, FGF2, FGGY, FHIP1A, FIBCD1, FKBP15, FKBP1A, FMNL2, FNBP1, FNBP1L, FOXK2, FOXN3, FSTL1, FSTL3, FUBP1, GABARAPL1, GADD45A, GALNT12, GALNT15, GAS7, GBE1, GCC2, GDA, GDPD4, GIT2, GJA3, GJB3, GJC1, GJE1, GLB1, GLG1, GLI1, GLI2, GLIPR1L1, GLIS3, GLS, GNAI1, GNAT3, GNG12, GNL2, GOLGA4, GOLGA5, GOLGA7, GOLM2, GOT1, GOT2, GPAT3, GPATCH2L, GPC3, GPI, GPRC5A, GPX4, GRAMD2B, GREB1L, GRHL3, GRIA1, GRIK2, GRIN2B, GSPT1, GTPBP1, GUSB, H2BC13, HAP1, HAPSTR1, HBE1, HEATR5A, HEBP2, HERC3, HHEX, HIBADH, HIF1A, HIVEP2, HLCS, HM13, HMGA2, HMGCS1, HMGXB3, HMX3, HNRNPD, HNRNPR, HOXA1, HSPA12A, HSPB1, ID2, IDS, IFNGR2, IGF2BP2, IGFBP1, IGSF23, IL1RAP, IL4R, ILF3, ILRUN, INPP4B, INPP5B, INPP5F, INSIG2, INTU, IPO7, IRAG1, IRAK1BP1, IRF2BP2, ISYNA1, ITSN1, JADE2, JAK1, JARID2, JAZF1, JPT2, KANK1, KANK2, KAT6B, KATNBL1, KAZALD1, KAZN, KBTBD12, KCNAB1, KCNC2, KCNF1, KCNK1, KCNK18, KCNMA1, KCNS1, KCP, KDM4B, KDM6A, KIAA1549L, KIAA1671, KICS2, KIF26B, KIF9, KITLG, KLF10, KLF2, KLF5, KPNB1, KRTAP4-12, LAMA3, LAMA4, LAMC1, LAPTM4B, LARP1, LAX1, LCMT1, LGMN, LGSN, LIMA1, LIMCH1, LIMS1, LMO7, LOC102724652, LOXL2, LPP, LRBA, LRCH1, LRP11, LRRC59, LRRFIP1, LRRFIP2, LTBP2, LTC4S, LTO1, LYST, MACROH2A1, MAD1L1, MAEA, MAGI1, MANBA, MAOA, MAOB, MAP2K1, MAP3K13, MAP3K20, MAP3K4, MAP3K7, MAP4K5, MAP7D1, MAP7D3, MAPK1, MAPK8, MAPK8IP3, MAPKAP1, MARCHF1, MARCKS, MAST2, MATR3, MAVS, MCC, MCCC1, MCF2L2, MCOLN2, MCU, MDFIC, MDH2, MDM2, MEAK7, MED15, MED18, MED6, METAP1D, METTL13, METTL16, METTL21A, METTL2B, METTL5, METTL8, MFHAS1, MFSD11, MGAT4C, MGLL, MICAL2, MIGA1, MILR1, MIMS1, MMUT, MNAT1, MOB3A, MORC3, MOV10, MPP7, MPV17L2, MRGPRX1, MROH8, MRPL4, MRPS10, MRPS15, MRTFA, MS4A13, MTAP, MTHFD1L, MTHFD2L, MTMR1, MTOR, MTURN, MYBL1, MYD88, MYH9, MYLK, MYO1B, MYO1E, MYO5B, MYO9B, MYOZ2, MYPN, NAA35, NAALADL2, NABP1, NALCN, NAT2, NBEAL1, NCAPH, NCOR1, NDRG1, NDUFAF2, NEDD4, NFATC2, NFIC, NFX1, NIF3L1, NLK, NLN, NLRC5, NMD3, NOC3L, NOCT, NOG, NOL10, NOP14, NOP56, NPEPPS, NQO1, NR2E3, NR5A2, NRDC, NRF1, NRG2, NRP1, NRXN2, NSUN6, NT5E, NUDT13, NUP155, NUP160, NUP210, NUP88, NUP98, OR52K2, ORC2, ORC4, OSBP2, OSMR, OTOP3, OXR1, P2RX4, P2RY4, P3H2, P3H3, P4HB, PACC1, PACS1, PADI2, PALM2AKAP2, PAQR5, PARD3, PARL, PATJ, PC, PCIF1, PCLO, PCNX1, PCNX2, PDCD2L, PDCD6IP, PDIA5, PDIK1L, PDLIM1, PDLIM5, PDZRN4, PEAR1, PEDS1, PEX14, PFDN1, PFDN2, PGGT1B, PGK1, PHAX, PI4K2A, PIF1, PIK3CB, PIM1, PIN4, PITHD1, PITPNM2, PIWIL2, PKD1L2, PKM, PKN1, PKN2, PLAAT2, PLCB4, PLCL2, PLEK2, PLEKHA5, PLEKHH2, PLIN2, PLK2, PLK3, PLOD1, PNMA1, PNRC2, POLD4, POLR3A, POLR3B, POLR3C, POLR3GL, PPARG, PPP1R12B, PPP1R1C, PPP1R9A, PPP2R1A, PPP2R2A, PPP2R5E, PRAG1, PRDM1, PRDM4, PRELID2, PRF1, PRICKLE1, PRKAB2, PRKCE, PRMT5, PRORP, PRPH2, PRPS1L1, PRPSAP2, PRR12, PRSS23, PRSS3, PSD3, PSMA5, PSMB7, PSMD1, PTCHD4, PTGES3, PTGFR, PTHLH, PTK2B, PTP4A2, PTPN23, PTPN9, PTPRB, PTPRE, PTPRM, PTPRZ1, PTRH2, PUM1, PYM1, R3HDM2, RAB1A, RAB31, RAB38, RAB3GAP1, RAB7B, RAC1, RAD18, RAD23B, RAD51B, RALBP1, RALGAPA1, RAP1GDS1, RAPGEF2, RAPGEF4, RASAL2, RASSF1, RASSF4, RASSF5, RBBP4, RBBP7, RBBP8, RBM3, RBM4, RCL1, RDX, REL, RELCH, REN, REPS1, REPS2, RFC1, RFC4, RFWD3, RGS2, RGS4, RGS6, RGS9, RHBDD1, RHOF, RIC1, RIGI, RIPK2, RIT1, RMC1, RMDN1, RMND5A, RNASE1, RNF114, RNF126, RNF144A, RNF169, RNF185, RNF19B, RNF8, RNFT2, ROCK2, ROR2, RPF2, RPS29, RPS4X, RPTN, RRAS2, RRM2, RRP12, RSL1D1, RSPH3, RSRC1, RSRP1, RTKN2, RTN2, RTN4, RTTN, RUBCNL, RUNX2, S100A2, SACK1B, SAMD4A, SAMD9, SAMD9L, SAP18, SBF2, SEC23B, SEC24C, SEC31A, SEC61G, SEMA3A, SEMA4B, SEMA7A, SEPTIN9, SERINC2, SERINC3, SERP1, SERP2, SERPINB1, SERPINB7, SERTAD2, SET, SETD2, SETX, SF3B3, SFN, SFR1, SFSWAP, SFT2D3, SGMS1, SGMS2, SH3BP4, SH3GL3, SH3PXD2A, SH3RF1, SH3RF2, SH3TC2, SHB, SHISA4, SHOC1, SHROOM2, SHTN1, SIAH3, SIGLEC15, SIK2, SIK3, SIN3B, SIRPB1, SKAP2, SLC10A7, SLC12A6, SLC15A1, SLC1A5, SLC24A1, SLC24A4, SLC26A7, SLC2A14, SLC2A2, SLC2A3, SLC2A7, SLC35A1, SLC35E1, SLC35F4, SLC38A1, SLC38A6, SLC38A9, SLC44A3, SLC4A1AP, SLC6A6, SLC7A11, SLC7A7, SLCO1B3-SLCO1B7, SLK, SLMAP, SMAD6, SMARCC1, SMG6, SMIM23, SMKR1, SMURF2, SNRPE, SNU13, SNX14, SPAG16, SPATA17, SPATA4, SPATS2L, SPC24, SPCS3, SPDEF, SPIN1, SPMIP2, SPOCK2, SPON1, SPOPL, SPPL3, SPRY4, SPTLC2, SREBF2, SRFBP1, SRGAP2, SRI, SRRM1, SRSF3, SSH2, SSR3, SSUH2, ST6GAL1, ST6GALNAC1, ST6GALNAC2, STC1, STC2, STEAP1B, STK33, STK35, STK40, STON2, STPG1, STRN3, STX11, SUGCT, SUN1, SUSD1, SVIL, SYNCRIP, SYNE1, SYNE2, SYP, SYT1, SYTL1, SZT2, TADA2B, TAF1A, TANC2, TANK, TAX1BP1, TBC1D14, TBC1D23, TBC1D4, TBC1D8, TBPL2, TBX18, TCEAL1, TCF7L1, TCF7L2, TEAD1, TEF, TES, TET3, TFCP2, TGFA, THAP4, THRAP3, TIAM1, TLK2, TLN2, TMBIM6, TMC2, TMCC1, TMCC3, TMCO2, TMEM106B, TMEM131L, TMEM171, TMEM217, TMEM218, TMEM230, TMEM255B, TMEM45B, TMEM50A, TMEM63C, TMEM86A, TMOD3, TMPRSS13, TMTC3, TNFAIP3, TNFAIP8, TNFSF4, TNIP1, TNRC6C, TOB1, TOM1L2, TP53INP2, TPRG1, TPST1, TRA2B, TRAF2, TRAK1, TRIB1, TRIM24, TRIM25, TRIM8, TRMT61A, TRPC4AP, TRPM4, TSC22D2, TTC19, TUBB2A, TULP3, TULP4, TXNDC8, TXNRD1, TYW1, UACA, UAP1, UBAP1, UBAP2, UBC, UBE2E1, UBE2G1, UBE2I, UBE2R2, UBE2W, UBE3C, UBE3D, UBE4B, UBR3, UGDH, UNC5C, UNC5CL, UNKL, UPP2, UQCC1, USP10, USP33, USP49, UTRN, VAV2, VCF1, VCL, VDAC1, VPS26C, VPS37C, VPS53, WAC, WASHC5, WDFY2, WDR37, WDR38, WFDC3, WNT16, XPO1, XPO6, XYLT1, YARS1, YBX3, YIPF4, YWHAZ, ZBBX, ZBTB43, ZBTB7B, ZCCHC14, ZCCHC7, ZCCHC8, ZDHHC7, ZFAND3, ZFHX3, ZFYVE9, ZMIZ1, ZMIZ2, ZMYM5, ZMYND11, ZNF18, ZNF19, ZNF195, ZNF212, ZNF254, ZNF283, ZNF33A, ZNF365, ZNF385B, ZNF404, ZNF407, ZNF431, ZNF44, ZNF462, ZNF519, ZNF554, ZNF565, ZNF655, ZNF83, ZYG11A, ZYG11B

Column: 42003_2024_6201_MOESM4_ESM.xlsx-Fig3a-NN-HN-SYMBOL
Genes (1077): AACS, ABCB1, ABCC2, ABHD10, ABHD12, ABHD12B, ABHD4, ABHD5, ABI1, ABLIM3, ABTB2, ACAA2, ACACA, ACSS2, ACTN1, ADAM9, ADAMTS14, ADGRE5, ADGRF3, ADGRG4, ADGRG6, ADK, ADPRHL1, ADRA1B, ADRA1D, ADRB2, AFAP1, AFDN, AFF4, AGK, AGO3, AGPAT4, AHCY, AK5, AKAP10, AKAP12, AKAP13, AKR1B10, ALDH3B2, ALDH8A1, ALG14, ALG5, ALKBH8, ALLC, AMZ1, ANGPTL4, ANK3, ANKRD13C, ANKRD50, ANKRD52, ANLN, ANO10, ANO2, ANXA10, ANXA2, ANXA3, ANXA4, AOX1, AP1AR, AP3B1, AP3D1, AP3S2, AP4E1, APBB2, APEX2, AQP8, AREG, ARFGEF2, ARHGAP10, ARHGAP21, ARHGAP24, ARHGAP26, ARHGAP32, ARHGAP35, ARHGEF10L, ARHGEF12, ARHGEF16, ARID1A, ARID3B, ARK2N, ARL2, ARMH3, ARPC5, ARRDC3, ARSJ, ASCC3, ASH2L, ASPH, ASPRV1, ATAD2, ATAD2B, ATE1, ATF3, ATG12, ATG5, ATL1, ATP11A, ATP13A3, ATP2A2, ATP2B4, ATP9A, ATXN10, ATXN2, AVL9, B3GALNT2, B3GNT5, B4GALNT2, B4GALT5, BACH2, BAZ1B, BAZ2A, BAZ2B, BCAP31, BCAR3, BCAS3, BCKDHB, BICD1, BICRA, BICRAL, BIN3, BLTP3A, BMAL2, BNC1, BPIFB4, BSPRY, BTAF1, C12orf56, C17orf67, C1QL2, C1orf116, C1orf52, C22orf42, CA14, CACNA1A, CALB1, CALCOCO2, CAPN13, CAPZA1, CASZ1, CATSPERE, CBL, CBX4, CC2D2A, CCDC47, CCDC73, CCDC80, CCDC83, CCL20, CCM2, CCNP, CCNY, CD274, CD44, CD55, CD9, CDC20, CDC25A, CDC42BPA, CDC42BPB, CDC50A, CDC6, CDC73, CDCA2, CDH1, CDH3, CDKAL1, CDO1, CDS2, CDV3, CDYL, CELF1, CELSR1, CENPF, CEP112, CEP128, CEP152, CEP350, CEP68, CERCAM, CFAP20DC, CFAP298-TCP10L, CFAP53, CHD2, CHP1, CHST11, CIDEC, CIMAP1D, CLASP2, CLDN12, CLNK, CLPX, CLTB, CLTC, CMIP, CNBP, CNOT7, CNTF, COBL, COG6, COL13A1, COL17A1, COL28A1, CORO1C, CPA6, CPM, CRACD, CREB3L3, CRISPLD2, CRK, CRKL, CRY2, CRYBA1, CRYBG1, CTBP2, CTDSPL2, CTRC, CTRL, CTSL, CUL4A, CUTC, CUX1, CWC22, CWH43, CYB5B, CYFIP1, CYFIP2, CYSTM1, DAD1, DAGLB, DARS1, DBN1, DCAKD, DCBLD2, DCLK3, DCP2, DCTD, DCTN6, DDR2, DDX42, DDX47, DENND5A, DEPDC5, DERA, DERL1, DGLUCY, DHRS1, DIP2B, DIP2C, DIRAS3, DLG3, DLG5, DMXL2, DNAH8, DNAJC10, DNAJC5, DNM1L, DOCK5, DOCK9, DPY19L2, DPY30, DST, DUSP7, DVL1, DYM, DYNC1H1, DYNC1I2, DYNLT1, EARS2, ECPAS, ECRG4, EFR3B, EHMT1, EID3, EIF1, EIF3E, EIF3K, EIF3M, EIF4G1, EIF5, ELL2, ELOVL6, ELP6, EMB, EMC3, ENAM, EP300, EPAS1, EPB41L2, EPN1, ERC1, ERGIC1, ESR1, EVC, EXOC1, EXOSC2, EXT1, F11R, FABP5, FAF1, FAM174C, FAM180A, FAM193A, FAM3C, FAM53A, FANCE, FAR2, FASLG, FAT1, FBN1, FBXL19, FBXL2, FBXL5, FBXO9, FBXW11, FCHO2, FCRLB, FEN1, FGD2, FGD3, FGD6, FGF1, FGF2, FGGY, FHIP1A, FIBCD1, FKBP15, FKBP1A, FMNL2, FNBP1, FNBP1L, FOXK2, FOXN3, FSTL1, FSTL3, FUBP1, GABARAPL1, GADD45A, GALNT12, GALNT15, GAS7, GBE1, GCC2, GDA, GDPD4, GIT2, GJA3, GJB3, GJC1, GJE1, GLB1, GLG1, GLI1, GLI2, GLIPR1L1, GLIS3, GLS, GNAI1, GNAT3, GNG12, GNL2, GOLGA4, GOLGA5, GOLGA7, GOLM2, GOT1, GOT2, GPAT3, GPATCH2L, GPC3, GPI, GPR75-ASB3, GPRC5A, GPX4, GRAMD2B, GREB1L, GRHL3, GRIA1, GRIK2, GRIN2B, GSPT1, GTPBP1, GUSB, H2BC13, HAP1, HAPSTR1, HBE1, HEATR5A, HEBP2, HERC3, HHEX, HIBADH, HIF1A, HIVEP2, HLCS, HM13, HMGA2, HMGCS1, HMGXB3, HMX3, HNRNPD, HNRNPR, HOXA1, HSPA12A, HSPB1, ID2, IDS, IFNGR2, IGF2BP2, IGFBP1, IGSF23, IL1RAP, IL4R, ILF3, ILRUN, INPP4B, INPP5B, INPP5F, INSIG2, INTU, IPO7, IRAG1, IRAK1BP1, IRF2BP2, ISYNA1, ITSN1, JADE2, JAK1, JARID2, JAZF1, JPT2, KANK1, KANK2, KAT6B, KATNBL1, KAZALD1, KAZN, KBTBD12, KCNAB1, KCNC2, KCNF1, KCNK1, KCNK18, KCNMA1, KCNS1, KCP, KDM4B, KDM6A, KIAA1549L, KIAA1671, KICS2, KIF26B, KIF9, KITLG, KLF10, KLF2, KLF5, KPNB1, KRTAP4-12, LAMA3, LAMA4, LAMC1, LAPTM4B, LARP1, LAX1, LCMT1, LGMN, LGSN, LIMA1, LIMCH1, LIMS1, LMO7, LOC102724652, LOC105379198, LOXL2, LPP, LRBA, LRCH1, LRP11, LRRC59, LRRFIP1, LRRFIP2, LTBP2, LTC4S, LTO1, LYST, MACROH2A1, MAD1L1, MAEA, MAGI1, MANBA, MAOA, MAOB, MAP2K1, MAP3K13, MAP3K20, MAP3K4, MAP3K7, MAP4K5, MAP7D1, MAP7D3, MAPK1, MAPK8, MAPK8IP3, MAPKAP1, MARCHF1, MARCKS, MAST2, MATR3, MAVS, MCC, MCCC1, MCF2L2, MCOLN2, MCU, MDFIC, MDH2, MDM2, MEAK7, MED15, MED18, MED6, METAP1D, METTL13, METTL16, METTL21A, METTL2B, METTL5, METTL8, MFHAS1, MFSD11, MGAT4C, MGLL, MICAL2, MIGA1, MILR1, MIMS1, MMUT, MNAT1, MOB3A, MORC3, MOV10, MPP7, MPV17L2, MRGPRX1, MROH8, MRPL4, MRPS10, MRPS15, MRTFA, MS4A13, MTAP, MTHFD1L, MTHFD2L, MTMR1, MTOR, MTURN, MYBL1, MYD88, MYH9, MYLK, MYO1B, MYO1E, MYO5B, MYO9B, MYOZ2, MYPN, NAA35, NAALADL2, NABP1, NALCN, NAT2, NBEAL1, NCAPH, NCOR1, NDRG1, NDUFAF2, NEDD4, NFATC2, NFIC, NFX1, NIF3L1, NLK, NLN, NLRC5, NMD3, NOC3L, NOCT, NOG, NOL10, NOP14, NOP56, NPEPPS, NQO1, NR2E3, NR5A2, NRDC, NRF1, NRG2, NRP1, NRXN2, NSUN6, NT5E, NUDT13, NUP155, NUP160, NUP210, NUP88, NUP98, OR52K2, ORC2, ORC4, OSBP2, OSMR, OTOP3, OXR1, P2RX4, P2RY4, P3H2, P3H3, P4HB, PACC1, PACS1, PADI2, PALM2AKAP2, PAQR5, PARD3, PARL, PATJ, PC, PCIF1, PCLO, PCNX1, PCNX2, PDCD2L, PDCD6IP, PDIA5, PDIK1L, PDLIM1, PDLIM5, PDZRN4, PEAR1, PEDS1, PEX14, PFDN1, PFDN2, PGGT1B, PGK1, PHAX, PI4K2A, PIF1, PIK3CB, PIM1, PIN4, PITHD1, PITPNM2, PIWIL2, PKD1L2, PKM, PKN1, PKN2, PLAAT2, PLCB4, PLCL2, PLEK2, PLEKHA5, PLEKHH2, PLIN2, PLK2, PLK3, PLOD1, PNMA1, PNRC2, POLD4, POLR3A, POLR3B, POLR3C, POLR3GL, PPARG, PPP1R12B, PPP1R1C, PPP1R9A, PPP2R1A, PPP2R2A, PPP2R5E, PRAG1, PRDM1, PRDM4, PRELID2, PRF1, PRICKLE1, PRKAB2, PRKCE, PRMT5, PRORP, PRPH2, PRPS1L1, PRPSAP2, PRR12, PRSS23, PRSS3, PSD3, PSMA5, PSMB7, PSMD1, PTCHD4, PTGES3, PTGFR, PTHLH, PTK2B, PTP4A2, PTPN23, PTPN9, PTPRB, PTPRE, PTPRM, PTPRZ1, PTRH2, PUM1, PYM1, R3HDM2, RAB1A, RAB31, RAB38, RAB3GAP1, RAB7B, RAC1, RAD18, RAD23B, RAD51B, RALBP1, RALGAPA1, RAP1GDS1, RAPGEF2, RAPGEF4, RASAL2, RASSF1, RASSF4, RASSF5, RBBP4, RBBP7, RBBP8, RBM3, RBM4, RCL1, RDX, REL, RELCH, REN, REPS1, REPS2, RFC1, RFC4, RFWD3, RGS2, RGS4, RGS6, RGS9, RHBDD1, RHOF, RIC1, RIGI, RIPK2, RIT1, RMC1, RMDN1, RMND5A, RNASE1, RNF114, RNF126, RNF144A, RNF169, RNF185, RNF19B, RNF8, RNFT2, ROCK2, ROR2, RPF2, RPS29, RPS4X, RPTN, RRAS2, RRM2, RRP12, RSL1D1, RSPH3, RSRC1, RSRP1, RTKN2, RTN2, RTN4, RTTN, RUBCNL, RUNX2, S100A2, SACK1B, SAMD4A, SAMD9, SAMD9L, SAP18, SBF2, SEC23B, SEC24C, SEC31A, SEC61G, SEMA3A, SEMA4B, SEMA7A, SEPTIN9, SERINC2, SERINC3, SERP1, SERP2, SERPINB1, SERPINB7, SERTAD2, SET, SETD2, SETX, SF3B3, SFN, SFR1, SFSWAP, SFT2D3, SGMS1, SGMS2, SH3BP4, SH3GL3, SH3PXD2A, SH3RF1, SH3RF2, SH3TC2, SHB, SHISA4, SHOC1, SHROOM2, SHTN1, SIAH3, SIGLEC15, SIK2, SIK3, SIN3B, SIRPB1, SKAP2, SLC10A7, SLC12A6, SLC15A1, SLC1A5, SLC24A1, SLC24A4, SLC26A7, SLC2A14, SLC2A2, SLC2A3, SLC2A7, SLC35A1, SLC35E1, SLC35F4, SLC38A1, SLC38A6, SLC38A9, SLC44A3, SLC4A1AP, SLC6A6, SLC7A11, SLC7A7, SLCO1B3-SLCO1B7, SLK, SLMAP, SMAD6, SMARCC1, SMG6, SMIM23, SMKR1, SMURF2, SNRPE, SNU13, SNX14, SPAG16, SPATA17, SPATA4, SPATS2L, SPC24, SPCS3, SPDEF, SPIN1, SPMIP2, SPOCK2, SPON1, SPOPL, SPPL3, SPRY4, SPTLC2, SREBF2, SRFBP1, SRGAP2, SRI, SRRM1, SRSF3, SSH2, SSR3, SSUH2, ST6GAL1, ST6GALNAC1, ST6GALNAC2, STC1, STC2, STK33, STK35, STK40, STON2, STPG1, STRN3, STX11, SUGCT, SUN1, SUSD1, SVIL, SYNCRIP, SYNE1, SYNE2, SYP, SYT1, SYTL1, SZT2, TADA2B, TAF1A, TANC2, TANK, TAX1BP1, TBC1D14, TBC1D23, TBC1D4, TBC1D8, TBPL2, TBX18, TCEAL1, TCF7L1, TCF7L2, TEAD1, TEF, TES, TET3, TFCP2, TGFA, THAP4, THRAP3, TIAM1, TLK2, TLN2, TMBIM6, TMC2, TMCC1, TMCC3, TMCO2, TMEM106B, TMEM131L, TMEM171, TMEM217, TMEM218, TMEM230, TMEM255B, TMEM45B, TMEM50A, TMEM63C, TMEM86A, TMOD3, TMPRSS13, TMTC3, TNFAIP3, TNFAIP8, TNFSF4, TNIP1, TNRC6C, TOB1, TOM1L2, TP53INP2, TPRG1, TPST1, TRA2B, TRAF2, TRAK1, TRIB1, TRIM24, TRIM25, TRIM8, TRMT61A, TRPC4AP, TRPM4, TSC22D2, TTC19, TUBB2A, TULP3, TULP4, TXNDC8, TXNRD1, TYW1, UACA, UAP1, UBAP1, UBAP2, UBC, UBE2E1, UBE2G1, UBE2I, UBE2R2, UBE2W, UBE3C, UBE3D, UBE4B, UBR3, UGDH, UNC5C, UNC5CL, UNKL, UPP2, UQCC1, USP10, USP33, USP49, UTRN, VAV2, VCF1, VCL, VDAC1, VPS26C, VPS37C, VPS53, WAC, WASHC5, WDFY2, WDR37, WDR38, WFDC3, WNT16, XPO1, XPO6, XYLT1, YARS1, YBX3, YIPF4, YWHAZ, ZBBX, ZBTB43, ZBTB7B, ZCCHC14, ZCCHC7, ZCCHC8, ZDHHC7, ZFAND3, ZFHX3, ZFYVE9, ZMIZ1, ZMIZ2, ZMYM5, ZMYND11, ZNF18, ZNF19, ZNF195, ZNF212, ZNF254, ZNF283, ZNF33A, ZNF365, ZNF385B, ZNF404, ZNF407, ZNF431, ZNF44, ZNF462, ZNF519, ZNF554, ZNF565, ZNF655, ZNF83, ZYG11A, ZYG11B

Column: 42003_2024_6201_MOESM4_ESM.xlsx-Fig3a-NN-NF-ENSEMBL
Genes (121): AGPAT4, AHNAK2, ALKBH8, ANKRD13C, ATAD2, ATG5, ATP13A3, B4GALT5, BAIAP2, BCAR3, BIN1, BMAL2, C1QL2, CAPZA1, CARD8, CBX7, CCDC83, CCNP, CELF1, CEP112, CFAP20DC, CFAP53, CIMAP1D, CLIP4, CTAGE1, DCBLD2, DERL1, DIP2C, DNAH8, EIF4E, EIF4G1, ENPEP, FANCE, GLS, HAPSTR1, HMGA2, ID2, IGF2BP3, IGSF23, ILRUN, KATNBL1, KCNS1, KDM6A, LAMA4, LFNG, LMO7, LONRF2, LTBP3, MAP3K4, MAP7D1, MAPK8IP3, MED6, MTHFD2L, MYOZ2, NAALADL2, NBEAL1, NEK6, NFIX, NXN, ONECUT3, PAQR5, PATJ, PDZRN4, PFDN1, PGK1, PIK3CB, PKN2, PLEC, POLR3B, PPARG, PPP2R1A, PPP2R2A, PRDM4, PRPH2, PRSS3, PTCHD4, PTGFR, PTPRM, PTTG1IP2, R3HDM2, RAB3GAP1, RAD23B, RAD51B, RALBP1, RAPGEF4, RASAL2, RBBP8, RCOR2, RFWD3, RNF4, RPF2, RSL1D1, SDHA, SEMA3A, SEPTIN9, SERTAD2, SLC35E1, SPAG16, STEAP1B, STRN3, SYF2, SYP, TEF, TMEM106B, TMEM171, TMEM218, TMTC3, TPRG1, TRA2B, TRIM24, TRIM8, TSC22D2, TXNRD2, UAP1, UBAC1, WAC, WDR38, YWHAZ, ZMYND11, ZNF212, ZNF385B

Column: 42003_2024_6201_MOESM4_ESM.xlsx-Fig3a-NN-NF-SYMBOL
Genes (120): AGPAT4, AHNAK2, ALKBH8, ANKRD13C, ATAD2, ATG5, ATP13A3, B4GALT5, BAIAP2, BCAR3, BIN1, BMAL2, C1QL2, CAPZA1, CARD8, CBX7, CCDC83, CCNP, CELF1, CEP112, CFAP20DC, CFAP53, CIMAP1D, CLIP4, CTAGE1, DCBLD2, DERL1, DIP2C, DNAH8, EIF4E, EIF4G1, ENPEP, FANCE, GLS, HAPSTR1, HMGA2, ID2, IGF2BP3, IGSF23, ILRUN, KATNBL1, KCNS1, KDM6A, LAMA4, LFNG, LMO7, LONRF2, LTBP3, MAP3K4, MAP7D1, MAPK8IP3, MED6, MTHFD2L, MYOZ2, NAALADL2, NBEAL1, NEK6, NFIX, NXN, ONECUT3, PAQR5, PATJ, PDZRN4, PFDN1, PGK1, PIK3CB, PKN2, PLEC, POLR3B, PPARG, PPP2R1A, PPP2R2A, PRDM4, PRPH2, PRSS3, PTCHD4, PTGFR, PTPRM, PTTG1IP2, R3HDM2, RAB3GAP1, RAD23B, RAD51B, RALBP1, RAPGEF4, RASAL2, RBBP8, RCOR2, RFWD3, RNF4, RPF2, RSL1D1, SDHA, SEMA3A, SEPTIN9, SERTAD2, SLC35E1, SPAG16, STRN3, SYF2, SYP, TEF, TMEM106B, TMEM171, TMEM218, TMTC3, TPRG1, TRA2B, TRIM24, TRIM8, TSC22D2, TXNRD2, UAP1, UBAC1, WAC, WDR38, YWHAZ, ZMYND11, ZNF212, ZNF385B

Column: 42003_2024_6201_MOESM4_ESM.xlsx-Fig3a-NN-HF-ENSEMBL
Genes (1238): AACS, ABCB1, ABCC2, ABCC5, ABHD12B, ABHD4, ABHD5, ABHD6, ABI1, ABL1, ABLIM3, ABTB2, ACAA2, ACAP2, ACAT2, ACMSD, ACOXL, ACSL4, ACSS2, ACTB, ACTN1, ACTR3C, ACVR1, ADAM17, ADAM9, ADAMTS14, ADCY3, ADCY8, ADGRE5, ADGRF3, ADGRG4, ADGRG6, ADK, ADRA1B, ADRA1D, AEN, AFAP1, AFDN, AFF4, AGK, AGO3, AGPAT4, AK3, AK5, AKAP10, AKAP12, AKAP13, AKIRIN2, AKR1B10, ALDH3B2, ALDH8A1, ALG14, ALKBH8, AMZ1, ANGPTL4, ANK3, ANKRD13C, ANKRD17, ANKRD33B, ANKRD50, ANKRD52, ANKS6, ANLN, ANO10, ANO2, ANXA10, ANXA2, AOX1, AP1AR, AP1B1, AP1M1, AP3B1, AP3D1, AP3S2, AP4E1, APBB2, APOOL, APPL2, AQP8, ARAF, AREG, ARFGEF2, ARHGAP10, ARHGAP12, ARHGAP21, ARHGAP24, ARHGAP26, ARHGAP29, ARHGAP32, ARHGAP35, ARHGEF10L, ARHGEF16, ARHGEF3, ARID1A, ARID3B, ARK2N, ARL2, ARMH3, ARPC5, ARSJ, ARVCF, ASCC2, ASCC3, ASH2L, ASPH, ATAD2, ATAD2B, ATE1, ATF6, ATF7, ATG5, ATG7, ATL1, ATP13A3, ATP2A1, ATP2A2, ATP2B4, ATP5MC2, ATP8B4, ATP9A, ATXN10, ATXN2, AVL9, B3GALNT2, B3GNT5, B4GALNT2, B4GALT5, BACH1, BACH2, BAZ1B, BAZ2B, BBC3, BCAP31, BCAR3, BCAS3, BCKDHB, BICD1, BICRA, BICRAL, BIN3, BLID, BLTP3A, BMAL2, BNC1, BPIFB4, BRIP1, BSPH1, BSPRY, BTAF1, C12orf56, C17orf67, C1D, C1GALT1, C1QL2, C1orf105, C1orf116, C1orf52, C22orf42, C7, C7orf78, CA14, CACNA1A, CALB1, CALCOCO2, CAP1, CAPN13, CAPRIN1, CAPZA1, CASZ1, CATSPERE, CBL, CC2D2A, CCAR1, CCDC73, CCDC80, CCDC83, CCM2, CCNP, CCNT1, CCNY, CD109, CD2AP, CD44, CD55, CD9, CDA, CDC20, CDC25A, CDC42BPA, CDC42BPB, CDC50A, CDC73, CDCA2, CDH1, CDH3, CDK15, CDK17, CDS2, CELF1, CELSR1, CENPA, CENPE, CENPF, CENPT, CEP112, CEP128, CEP152, CEP350, CEP68, CEP76, CFAP20DC, CFAP298-TCP10L, CFAP53, CHD2, CHST11, CHST15, CIMAP1D, CLASP2, CLDN12, CLNK, CLPX, CLSTN1, CLTB, CMIP, CNOT7, CNTF, COG6, COG7, COL17A1, COL21A1, COL28A1, COL4A6, COMMD5, COX20, CPA6, CPD, CPEB3, CPM, CRACD, CREB3L3, CRISPLD2, CRK, CRLF3, CRYBA1, CRYBG1, CSTF2, CTAGE1, CTDSPL2, CTNNA1, CTPS1, CTRC, CTRL, CTSB, CTSL, CUL4A, CUTC, CUX1, CWC27, CWH43, CXCL13, CXXC5, CYB5B, CYFIP1, CYFIP2, CYP24A1, CYP2C8, CYRIB, CYSTM1, DAD1, DAGLB, DARS1, DCAKD, DCBLD2, DCLK3, DCP2, DCTD, DCTN6, DDX42, DDX47, DDX55, DDX59, DENND2B, DENND5A, DEPDC5, DERA, DERL1, DGLUCY, DHCR24, DIP2B, DIP2C, DIRAS3, DISP1, DLG3, DLG5, DMXL2, DNAH17, DNAH5, DNAH8, DNAJC10, DNAJC5, DNMBP, DOCK10, DOCK5, DOCK9, DPF3, DPP6, DPY19L2, DPY30, DSE, DST, DSTYK, DUSP7, DVL1, DYM, DYNC1H1, DYNC1I2, DYNC1LI2, DYRK1A, DYSF, E2F7, EARS2, EBF2, EBP, ECPAS, EFR3B, EHMT1, EID3, EIF2AK3, EIF3E, EIF3K, EIF3L, EIF3M, EIF4B, EIF4E2, EIF4G1, EIF5, ELK3, ELL, ELOVL6, EMB, EMC3, EML6, ENAM, EP300, EPAS1, EPB41, EPB41L2, EPC1, EPHB2, EPN1, EPS8, ERC1, ERGIC1, ERO1A, ESR1, ETS1, EVC, EXOC1, EXT1, F11R, FABP5, FADS1, FAF1, FAF2, FAM168A, FANCE, FAR2, FARP2, FASLG, FASN, FAT1, FBN1, FBXL2, FBXL5, FBXO28, FBXO9, FBXW11, FCHO2, FCHSD1, FCRLB, FEM1C, FGD6, FGF1, FGF2, FHIP1A, FIBCD1, FKBP15, FKBP1A, FLNB, FLNC, FMNL2, FNBP1, FRMD6, FSTL1, FSTL3, FUBP1, FYB1, GABARAPL1, GADD45A, GALNT12, GALNT15, GATB, GBE1, GCC2, GCNA, GDA, GDPD4, GIPC2, GIT2, GJA3, GJC1, GJE1, GLB1, GLI1, GLIS3, GLS, GNAI1, GNAT3, GNG12, GNL2, GOLGA4, GOLGA5, GOLGA7, GOLM2, GPAT3, GPATCH2L, GPC3, GPI, GPR37L1, GPRC5A, GPX4, GRAMD1C, GRAMD2A, GRAMD2B, GREB1L, GRHL1, GRHL3, GRIK2, GRIK5, GRIN2B, GRM8, GTF2F2, GTF2IRD1, GTPBP1, GUSB, H2BC13, HAP1, HAPSTR1, HBE1, HEATR5A, HEBP2, HECTD1, HERC3, HHEX, HIBADH, HIF1A, HIVEP2, HLCS, HM13, HMGA2, HMGCS1, HMGXB3, HNRNPA2B1, HNRNPCL1, HNRNPDL, HNRNPH1, HNRNPH3, HNRNPR, HOXA1, HPS1, HRH1, HSPA12A, HSPB1, HSPH1, ID2, IDS, IFNA5, IGF2BP2, IGSF23, IL4R, ILRUN, INO80, INPP4B, INPP5B, INPP5F, INSIG2, INTU, IPO7, IRAK1BP1, IRAK2, IRF2BP2, IRS2, ITGA2, ITSN1, JARID2, JAZF1, JPT2, KANK1, KANK2, KAT6B, KATNBL1, KAZN, KBTBD12, KCNAB1, KCNF1, KCNK1, KCNK18, KCNK3, KCNMA1, KCNS1, KCP, KCTD19, KDM4C, KDM6A, KIAA0753, KIAA1549, KIAA1549L, KICS2, KIF26B, KIF2A, KIF9, KISS1R, KITLG, KLF12, KLF2, KLHL32, KPNB1, KYNU, LAMA3, LAMA4, LAMC1, LAPTM4B, LARP1, LAX1, LCMT1, LGMN, LGSN, LIMA1, LIMCH1, LIMS1, LMBR1, LMO7, LONRF2, LOXL2, LPAR3, LPP, LRBA, LRCH1, LRP11, LRRFIP2, LSAMP, LTAP1, LTBP2, LTO1, LUC7L2, LYPLA1, LYRM1, LYST, LZTS2, MAD1L1, MAEA, MAGI1, MAGI3, MAGOHB, MANBA, MANF, MAOA, MAOB, MAP3K13, MAP3K20, MAP3K4, MAP3K7, MAP4K5, MAP7D1, MAP7D3, MAPK1, MAPK8IP3, MAPKAP1, MAPKAPK3, MARCHF1, MARCHF7, MARCKS, MAST2, MATR3, MAVS, MCC, MCCC1, MCF2L2, MCOLN2, MCU, MDFIC, MDH2, MDM2, MED1, MED15, MED18, MED6, MEI1, METAP1D, METTL13, METTL16, METTL21A, METTL5, METTL8, MFHAS1, MGAT4C, MGLL, MICAL2, MIMS1, MIX23, MMP13, MMUT, MNAT1, MNT, MORC3, MOSPD1, MOV10, MPP7, MRGPRX1, MROH8, MRPL15, MRPS10, MRPS15, MRTFA, MSH3, MTAP, MTHFD2L, MTMR1, MTOR, MTURN, MTUS1, MYBL2, MYD88, MYH9, MYL12B, MYO1B, MYO1E, MYO9B, MYOZ2, MYPN, NAA35, NAA50, NAALADL2, NAB1, NABP1, NACA, NALCN, NANOS1, NAT2, NAV3, NBEA, NBEAL1, NCAPH, NCEH1, NDRG1, NDUFAF2, NEDD4, NEDD9, NFATC2, NFIC, NFX1, NID1, NIF3L1, NLK, NLN, NLRC5, NMD3, NOC3L, NOCT, NOG, NOL10, NOL11, NOM1, NOP14, NOP56, NOTCH2, NPC1, NPEPPS, NPLOC4, NPM1, NR2E3, NR5A2, NRDC, NRG2, NRP1, NRXN2, NSA2, NSD2, NSMCE2, NSUN6, NTAQ1, NTRK2, NUDT13, NUP155, NUP160, NUP210, NUP58, NUP88, NUP98, OGT, OPHN1, OR51B5, OR51I2, OR52D1, ORC2, ORC4, OSBP2, OSBPL9, OSMR, OXR1, P2RX4, P3H2, P4HB, PAAF1, PABIR3, PABPC1, PACC1, PALD1, PALM2AKAP2, PANX1, PAQR5, PARD3, PARL, PATJ, PC, PCIF1, PCLO, PCNX1, PCNX2, PCSK5, PDCD2L, PDCD6IP, PDLIM1, PDLIM3, PDLIM5, PDP1, PDPR, PDZRN4, PEDS1, PEX14, PFDN1, PFDN2, PGGT1B, PGK1, PHAX, PHB1, PHLDA1, PI4K2A, PIF1, PIK3CB, PIM1, PIN4, PIP4K2A, PITPNC1, PITPNM2, PIWIL2, PJA1, PKD1L2, PKM, PKN1, PKN2, PLAAT2, PLAGL1, PLCB4, PLCL2, PLCZ1, PLEK2, PLEKHA5, PLIN2, PLPP1, PMAIP1, PNMA1, PNRC2, POLR3A, POLR3B, POLR3GL, PPARG, PPIF, PPP1R12B, PPP1R1C, PPP1R9A, PPP2R1A, PPP2R2A, PPP2R5E, PPP3CA, PPP3CB, PRDM1, PRDM4, PRDX3, PRELID2, PRF1, PRICKLE1, PRKAB2, PRKAG2, PRKCE, PRKN, PRMT5, PRORP, PROSER2, PRPH2, PRR11, PRR12, PRRC2C, PRSS23, PRSS3, PSD3, PSMA5, PSMB7, PSMD1, PTCHD4, PTGES3, PTGFR, PTK2, PTP4A1, PTP4A2, PTPN23, PTPN9, PTPRB, PTPRE, PTPRM, PTPRZ1, PTRH2, PTTG1IP2, PUM1, PYM1, R3HDM2, RAB11FIP1, RAB1A, RAB31, RAB38, RAB3GAP1, RABGGTB, RAC1, RAD18, RAD23B, RAD51B, RAD54B, RALBP1, RALGAPA1, RANGAP1, RAP1GDS1, RAP2B, RAPGEF1, RAPGEF2, RAPGEF4, RASAL2, RASSF1, RASSF10, RASSF5, RBBP4, RBBP7, RBBP8, RC3H1, RCL1, RDX, RELCH, REN, REPS1, REPS2, REV1, RFC1, RFC4, RFPL1, RFWD3, RGS2, RGS4, RGS6, RGS9, RHBDD1, RIC1, RIPK2, RIT1, RMC1, RMDN1, RMND5A, RNASE1, RNASEH1, RNF114, RNF115, RNF126, RNF145, RNF169, RNF185, RNF19B, RNF216, RNF8, ROCK2, ROR2, RPAIN, RPF2, RPL27, RPN1, RPRD1B, RPS29, RPS4X, RPTN, RRAS2, RRM2, RRP12, RSF1, RSL1D1, RSPRY1, RSRC1, RSRC2, RSRP1, RTKN2, RTN4, RTTN, RUBCNL, RUNX2, RUVBL1, S100A2, SACK1B, SAE1, SAMD13, SAMD4A, SAMD9, SAMD9L, SAP18, SAPCD2, SARS1, SART3, SBF2, SCHIP1, SCOC, SDHA, SEC23B, SEC24C, SEC31A, SEC61G, SEMA3A, SEMA3C, SEMA4B, SERBP1, SERINC2, SERINC3, SERP1, SERPINA3, SERPINB1, SERPINB7, SERTAD2, SETD2, SETX, SF3B3, SFN, SFR1, SFSWAP, SFT2D3, SGMS2, SH3BP4, SH3GL3, SH3KBP1, SH3RF2, SH3TC2, SHANK2, SHB, SHC3, SHD, SHOC1, SHTN1, SIAH3, SIGLEC15, SIK2, SIK3, SIN3B, SIPA1L3, SKAP2, SLC10A7, SLC12A6, SLC15A1, SLC24A1, SLC24A4, SLC26A7, SLC2A14, SLC2A2, SLC2A3, SLC2A7, SLC35A1, SLC35E1, SLC35F4, SLC38A6, SLC38A9, SLC4A1AP, SLC4A7, SLC60A2, SLC7A11, SLCO1B3-SLCO1B7, SLK, SLMAP, SMARCC1, SMG5, SMG6, SMIM23, SMKR1, SMOC2, SMPDL3A, SMURF2, SND1, SNRPE, SNU13, SNX14, SNX27, SNX33, SORBS1, SORBS3, SP6, SPAG16, SPATA17, SPATA4, SPATS2, SPATS2L, SPCS3, SPDEF, SPIN1, SPINK2, SPMIP2, SPON1, SPOPL, SPPL3, SPRED2, SPRY4, SPRYD4, SPTLC2, SRC, SREBF2, SRFBP1, SRGAP2, SRI, SRPK2, SRRM1, SRSF3, SSR3, SSUH2, ST6GALNAC1, ST6GALNAC2, STAU2, STC1, STEAP1B, STK11, STK24, STK33, STK35, STON2, STPG1, STRN3, STX11, SUGCT, SUN1, SUSD1, SVIL, SYF2, SYNE1, SYNE2, SYNJ2, SYP, SYT1, SZT2, TAB2, TACC3, TAF1A, TAFA3, TANC2, TANK, TAX1BP1, TBC1D14, TBC1D23, TBC1D4, TBC1D8, TBCE, TBPL2, TBX18, TCEAL1, TEAD1, TEC, TEF, TESPA1, TET3, TFCP2, TFDP2, TFPI, TGFA, THAP4, THOC2, THRAP3, THUMPD3, TIAM1, TLK2, TLN2, TM2D3, TM4SF1, TMBIM4, TMC2, TMCC1, TMCC3, TMCO2, TMEM106B, TMEM131L, TMEM14C, TMEM171, TMEM217, TMEM218, TMEM230, TMEM245, TMEM39B, TMEM45B, TMEM50A, TMEM63C, TMEM86A, TMOD3, TMPRSS13, TMTC3, TNFAIP3, TNFAIP8, TNFRSF10A, TNFRSF10D, TNFSF4, TNIP1, TNRC6C, TOB1, TOMM40, TP53BP2, TP53INP2, TPD52L2, TPRG1, TRA2B, TRAF2, TRAK1, TRIB1, TRIM24, TRIM25, TRIM45, TRIM8, TRIO, TRPC4AP, TRPM4, TSC22D2, TSEN2, TSPAN3, TSPAN5, TSPAN9, TTBK2, TTC19, TTC7B, TTF2, TUBB2A, TULP3, TULP4, TUT1, TXNDC17, TXNDC8, TXNRD1, TYW1, UAP1, UBAP1, UBAP2, UBC, UBE2D2, UBE2E1, UBE2E2, UBE2G1, UBE2R2, UBE2W, UBE3D, UBR3, UGDH, UGP2, UNC5C, UNC5CL, UNKL, UPP2, UQCC1, UQCRC2, USP10, USP33, USP49, USP6NL, UTP25, UTRN, VCF1, VDAC1, VDAC2, VPS26C, VPS37C, VPS53, VSNL1, WAC, WASHC5, WDFY2, WDR37, WDR38, WFDC3, WNT16, WWTR1, XPO1, XPO6, XRCC6, XYLT1, YARS1, YBX3, YIPF4, YWHAZ, ZBBX, ZC3H15, ZCCHC4, ZCCHC7, ZCCHC8, ZDHHC18, ZDHHC7, ZDHHC9, ZFAND3, ZFAND5, ZFHX3, ZFYVE9, ZGRF1, ZMIZ2, ZMYND11, ZNF18, ZNF19, ZNF195, ZNF212, ZNF254, ZNF283, ZNF33A, ZNF365, ZNF385B, ZNF404, ZNF407, ZNF431, ZNF44, ZNF462, ZNF519, ZNF554, ZNF565, ZNF655, ZNF782, ZNF83, ZNRF3, ZYG11B
